Paper: PMC11282050
Gene lists read by software from the paper's tables and supplementary files (Rummagene). Names were converted to human gene symbols, whatever the organism studied; row order is not kept.

Column: 12672_2024_Article_1161.nxml-Table_1-Immune_targets
Genes (5): CD274 CD33 CD47 CD70 IL3RA
